Paper: PMC6277610
Gene lists read by software from the paper's tables and supplementary files (Rummagene). Names were converted to human gene symbols, whatever the organism studied; row order is not kept.

Column: jcav09p4187.nxml--Gene_name
Caption: Large amount of studies have confirmed that miRNAs directly bind to **3**  The candidate targets for hsa-miR-376c-3pRAVER2RFX6RPS6KA5SASH1SYF2TMEM38BVEZF1VLDLRWDR44WNT3YTHDF1ZMYM2ZNF146ZNF746
Genes (15): ARFGEF1 ARFGEF2 ARID2 B3GNT9 BAG5 CACNA1G CCDC186 CCDC85C DUSP11 EDN1 EN2 ERO1A FRY GULP1 HBEGF

Column: jcav09p4187.nxml--Gene_name_1
Caption: Large amount of studies have confirmed that miRNAs directly bind to **3**  The candidate targets for hsa-miR-376c-3pRAVER2RFX6RPS6KA5SASH1SYF2TMEM38BVEZF1VLDLRWDR44WNT3YTHDF1ZMYM2ZNF146ZNF746
Genes (15): HHIP LIMCH1 LIX1L NCOA1 NEUROD6 NEXMIF NWD2 OPN3 PAPSS2 PCBP2 PHLDA2 PPARGC1B PSPC1 PTBP2 SUSD6

Column: jcav09p4187.nxml--Gene_name_2
Caption: Large amount of studies have confirmed that miRNAs directly bind to **3**  The candidate targets for hsa-miR-376c-3pRAVER2RFX6RPS6KA5SASH1SYF2TMEM38BVEZF1VLDLRWDR44WNT3YTHDF1ZMYM2ZNF146ZNF746
Genes (14): RAVER2 RFX6 RPS6KA5 SASH1 SYF2 TMEM38B VEZF1 VLDLR WDR44 WNT3 YTHDF1 ZMYM2 ZNF146 ZNF746
